Paper: PMC12818071 (part 2 of 2)
Gene lists read by software from the paper's tables and supplementary files (Rummagene). Names were converted to human gene symbols, whatever the organism studied; row order is not kept.

Column: mmc8.xlsx-S7-Table_S7
Genes (647): TMT1B FNDC11 TRPV1 CFAP299 SOX9 GRB14 CELSR2 PDGFRL PAK3 EME2 SCUBE1 PSMA2 JAM2 TUBB3 IL1RN GALNT18 KCNQ3 RTN4RL2 MYO1H PCOLCE2 ENPP5 CLCA2 RSRP1 MT-CO1 MMP7 CHGB FCRLA AKR1B15 CIITA FOLR3 MEST SPRR1A KLF5 EPS8L2 MFAP4 ITGB8 HIGD1B SMIM43 PTPRU AFAP1L2 MYH15 OR7C1 SYNDIG1 CNTNAP2 SLC60A1 PLEKHG4B TBCE BTNL9 ADRA2A NGFR ALKBH6 C15orf62 GAL ABTB3 SUSD2 RNF125 TRIM59 STEAP4 MRPS5 GALNT15 FAIM2 PTGIS CADM1 CHI3L2 SFRP2 KHDRBS3 PRCP NOX5 IL33 PRSS27 DUSP4 PCDHB2 KCNJ12 LPL SESN3 GPRC5C CENPK ALPK2 CDC6 CDC42 LYPD6B ANKRD36B HOXA2 CCL23 FGF7 CDK5RAP3 GJA3 EPB41L3 ITGB4 EPGN FAM43B SLC25A34 CAMK2B IRS2 CXCL5 GFOD1 CPE C8orf88 CXADR COL23A1 FST ZCCHC18 PNMA2 PIDD1 NMUR1 CEACAM1 NREP SMIM10L2A TM4SF19 KIF19 PLEKHA6 KLF8 ITPRIPL1 TMEM91 KL RPL22L1 MYBPH GPR88 DEPDC1 RERG CCL2 KRT19 DDIT4 MST1 HOXD1 HSD11B1 EGFL8 MYO5C GPRC5B WDR86 CORIN BAIAP3 SLC26A1 HMMR SCNN1A ACKR1 EBF2 CDH10 PIANP LY6H PCDHGA8 IL21R SLC6A1 ROR2 LRRK2 RANBP3L RPP14 PDCD6 AURKB MAOB CLDN15 BMP2 ITGB2 ANKRD24 RNF182 MATR3 PAPLN DLL4 PALM NDST2 IGFBP2 RBP1 ACAN CXCL16 LAMA2 HLA-DRA S100A8 CPM CNGA3 GALT LIPH IRF9 C2CD4B ADGRL1 P2RY1 SOX5 ADH1B ADCY8 KNDC1 MMP8 CCDC169 SAMD11 FRMD3 LZTS1 HSF4 TSSK6 INHBB SAA1 EGR3 LAMC3 RAMP1 IL6 ASNS CCL7 GSDMB IL11 CCN3 CACNA2D3 PZP DYNLT4 CDH23 P3H2 CDH3 FBN2 GDF15 HSD11B2 QPRT ADORA1 KIF26B TTLL3 COBL PDPN REPS2 IGFBP3 ALDH3A1 KRTCAP2 ADORA2B C1QTNF12 PPP1R3E CEMIP EPHB6 SNCB MGAT4A CLSTN2 UNC5A NDRG2 MDH1B RASD2 GABRD COL4A4 CCDC190 CORO2B DLK2 CX3CL1 CA11 DDX39B GALNT17 ASB16 ANO1 COL9A2 PPARGC1A EYA1 RNF175 CRLF1 C1QL1 VSTM2L RND3 TMEM163 CXCL3 CENPA KLLN ABHD1 SCN2A ABCA12 EFEMP1 PTGES CYP27A1 SUSD3 CDKN1C SLC22A23 NPIPB15 MEGF6 GPX3 UCN LHX4 TLN2 GBGT1 ARHGAP30 IGF2 ZNF578 UCP2 EEPD1 DOCK8 TNFRSF11B MAD2L1 GRIN3B FAXDC2 SERPINA1 LGI4 ZNF385B TBX4 TNFRSF25 COL8A2 DRC1 UNC13A ADGRB3 SSTR2 VWA5B2 PABPN1 BARX1 PRR15 FAM20A CXCR4 WHRN NLGN4Y TCF15 INSIG1 SEMA3B NTRK2 RAI2 ZNF410 BEX1 GNAL APLN SHANK1 STC1 HTR2A CXCL1 MAP7 PTH1R LRATD1 PARM1 SERTAD4 FMO2 SECTM1 VCAM1 ADAMTS15 SLC45A4 MAFB MOB3B DENND11 LRATD2 SERPING1 VAMP1 CELSR1 GGH ITGB3 KRT34 FBXO32 LRRC75A ABCC9 USHBP1 SERPINB4 PILRB TSPAN7 PPP1R14C CHRM3 TSACC FILIP1 LRRC15 MYO5B PPL PYGM CLK4 ANGPT4 PPFIA4 CEACAM19 SHCBP1 SYT17 SCN11A FBXO39 CLGN ATP1B2 SELENOP RNF227 DSC3 FABP4 PRRX2 MISFA GPIHBP1 CNTNAP3B SLC25A27 CLDN1 CA2 CCDC81 IRAG2 SLC7A2 PDK4 C3orf52 GAS7 CASS4 HEPHL1 IL18 FCMR ABLIM2 CYP26B1 TGM1 THSD7A CLVS2 KCNJ2 GPR146 LRRC36 LCP2 SLC44A3 SHISA3 FCER1G DNAJC12 ANGPT2 PEG3 RIPOR2 CYSRT1 PTCHD4 OR7A5 GOLGA8A GATA6 FMO3 SCRG1 RPS6KL1 HLA-DRB5 BHLHE41 DNAAF3 PTPRH FAM13C CYTL1 MRNIP CXCL11 PDZD2 HOXC13 ANKS1B ARSI ENTREP1 CLEC2B IL11RA GALNT16 DLX3 CST6 SCNN1B PKP2 PCSK1 LRRTM2 YJEFN3 BRINP1 RORB ANXA10 GJB2 DRC11 EAF2 C3 STX1B SOBP SNED1 DLX2 POLR2J3 LOXL4 ADAMTS13 FAM167A CADPS TREM1 PIK3CG TXNIP CCNB3 C7 NLGN4X DEF6 CLDN4 DAPK2 DEPP1 ARHGEF10 SFMBT2 HR RDH8 KIAA1755 CD1D CENPW THRB SLC4A4 NEBL CYP4X1 HERC5 SERPINI1 RGS9 ERCC6L LIME1 TAC1 SPINT1 COLQ POLR2J2 CAPN11 HSPA4L KLHL38 CCNO BATF2 ADAMTSL2 BTG2 DRC3 MYOZ3 ANO3 NOL12 SP140 RBP4 CXCL2 GRIK3 TCEAL7 C8orf34 CBX7 WSCD2 TLR2 ARHGAP25 ID4 IL1B KCNK3 FAM78B NFE2L3 KRTAP1-5 FAT3 STK32B DTX1 NEFL ARHGAP20 SCIN PEG10 NKAIN2 DDX47 BCO2 RARB PTPRQ ABCA9 EREG AARSD1 CD74 NUDT10 PTGER3 SLC38A3 SACK1D DLG4 OLFM1 SHISA2 COL14A1 EPHA1 ARNT2 ARVCF NEIL1 OLFML2A FNDC1 AKAP5 CHI3L1 SPARCL1 MAMDC2 DEPTOR DIO2 FAM107A DENND2A CXCL6 CD24 VNN1 PLXNA4 LAMA3 KYNU CADM3 TTC9 ABCG2 LMTK1 RHBDL1 FCN3 VSIG2 RGS16 AFP NEURL1B RARRES2 CRACDL NSG1 OSBP2 ST3GAL5 CYP2J2 ASPA FMNL1 SLC7A8 SEMA3E CELF2 CLDN14 EDNRB IER3 SNX32 AFF2 TRPC6 IL7R PRRT2 PRSS2 PLIN4 CD36 EFHD1 KCNQ1 THBD TNC CEND1 SHC4 SEMA4D CACNG8 PPP1R3C GPR183 SNCAIP ARC ITGA9 KIAA0319 EPHA3 LRRN1 DYNLT5 CA9 TNFRSF4 RENBP SLC6A15 MAL2 ST6GALNAC2 FUCA1 WNT4 KLHDC9 PARD6G SYT12 CD14 CERS4 HAS2 FOXP2 NPNT CCDC85A CASZ1 MRPL38 ST8SIA2 COXFA4L2 HLA-DRB1 CLSPN RHOU CLK1 KRT17 RASD1 NR4A2 CLEC18B CILP2 PODNL1 SDR39U1 CDC50B SLIT3 PCDHB9 KIT LAMA5 MGARP PDE1C TSSK4 DDIT4L PWWP3B GREM2 IL34 ACKR3 FABP3 DNAH17 MYO15B SERPINB2 RFLNA FRZB RIMS3 FGFR2 RIPK3 ENTPD3 CRYGS PRX CPXM1 ATG14 C2CD4A

Column: mmc9.xlsx-S8-Table_S8
Genes (1474): MAMDC4 GALNT18 STXBP4 DBNDD1 GRK5 SRGN SDC3 RNF112 PPP1R1C RAPGEF5 AGRN DUSP8 GIMAP4 TRPC4 FAM107A TMSB15A STMN1 ASPM CBFA2T3 LTB HEY2 CDCA7 LHX6 MECOM DACH1 TMIGD3 AUNIP CSPG5 GPR162 WFDC1 COL4A2 LYPD6 CLU TTC29 CD276 VAMP8 CNR1 ANGPT2 ITGB8 ACKR3 CDX1 PTPRH MATN2 LAMA5 XRCC2 PLEKHO1 ZNF395 ITGA6 SEMA6B ST6GALNAC2 JCHAIN CLEC14A GPR68 GFOD1 TM4SF19 ARHGEF15 RBM3 PPL PIP TDRD10 OVGP1 SUSD2 GAS6 ZNF117 TSPAN18 KIAA1755 GBP4 CPNE5 DLX5 PNMA2 PPP1R16B USHBP1 ADAMTS2 PDZK1 HHEX ENPP4 TMEM163 CLIC6 PARD6B MMP9 SCGB2B2 AK4 PDE4B C7 CCDC85C MCF2L2 BMF GRM2 RPP14 SPAG4 TSPAN12 FAM20A P4HA1 CITED2 UNC5A ZNF233 TENT5B ECRG4 ABCD2 MR1 IL18R1 ABI3BP BIRC5 CENPF ZNF483 TSPAN15 PRND CA8 PDE10A LMNB1 NCOR2 PLLP NKAIN2 SHBG C19orf38 C5AR2 ST6GALNAC3 PLEKHG4B BCAM ASB9 EFEMP1 MKI67 CCL2 CCN5 CAVIN3 H3C10 SERPINE2 ADGRG6 KCNT2 ARHGAP6 MYOM3 CYP27A1 LVRN KIF19 STMN2 SH3TC1 TGFB3 ABCB1 FOXM1 SCAND3 GPR35 ABLIM1 LCK ARHGAP28 FAM78B KCNJ2 EFCC1 XDH PKP1 ABCA8 DOCK8 GNG2 INPP5D ADAMTS16 PRR15 HEY1 RASD1 ARL15 HES1 CLDN5 RDH8 SOX18 PODXL SLC8A3 MAMDC2 LAPTM5 PTK2B LYPD1 DOK3 CHRNE FAM43B OSR2 GRB10 DAZL FUCA1 CABP4 PLXNC1 FAM111B FOLR3 AKR1C1 KCNS1 LAMA2 TGFB2 ADM5 PCDHA10 KIT ZSWIM5 GJA3 SFRP2 PCDHA2 PPP1R13B IRS2 TMT1B SCAMP5 NFATC2 ZFHX2 FOXS1 GGTA1 DRC11 HES2 HTR2A GCNT2 KLHL6 FCER1G RPS6KL1 HYAL2 GPR3 MGAM SYT12 GRIA1 NRARP IQSEC3 TRIM36 RAC3 SCNN1B ANO3 ABCC3 PTX3 CDH10 NEIL3 PPM1N HMCN2 TTYH3 C3orf80 TACC2 KDR SLC7A8 THNSL2 CCL20 STK32B STX11 ITPKB HSD17B14 EHD4 FOLH1 TMEM240 CCL28 DIPK1B FRZB SOX7 ADGRL4 ANKRD24 PCDH7 COX4I2 LRFN5 BARX1 CABCOCO1 SCHIP1 ELOVL3 FBXO32 POLQ FRMD5 AKAP19 IP6K3 PRR11 TMEM130 NEURL1B HOXB9 GALNT15 SDC4 ERICH2 NLRP2 PLVAP DLGAP5 NECTIN1 MEST CDH5 SCN3B DMTN COLEC11 CIMAP3 LOC102723996 RBPMS2 HRCT1 TEK ACP5 PRKAA2 ORC1 PID1 MEOX2 TMEM100 CDC25C ENPP5 PCDHA4 ZNF366 VNN1 HJURP ABCG2 RIN3 RASGRF2 UCN TLR3 ZDHHC11 INSYN1 TK1 DEPDC1 TYMS TMEM233 MXI1 ZFHX4 CEACAM21 IL33 ADAM21 C2orf72 UBE2C GDF9 DKK1 ELMO1 S1PR1 PRKAR2B STEAP4 COL4A4 TCIM RHPN1 PLAAT4 AIRE CHRM3 PPARGC1A GPRASP1 RCAN2 GPHRB MYCBPAP ADGRL2 SLC37A2 IQGAP3 GPR143 DISP3 FUT1 CCN6 DCLK1 PEG3 CCNE2 ARHGAP25 REM1 SAMSN1 PRKCH MARCKSL1 CNTNAP2 EXOC3L2 AFAP1L2 FMO4 RASL12 TXNIP RYR3 SIPA1L2 ITGA5 SHROOM4 ADSS1 CCDC158 GUCY1A1 SERTAD4 ZSWIM4 LGALS2 MT-CO1 ROS1 PDK4 CBX7 NBEAL2 RASD2 ESAM TFAP2C CCM2L TAL1 IL2RB CLDN14 GATA2 SPAAR ARHGAP19 RPS6KA5 FMNL3 ACTA2 CYP1A1 RAMP1 GARNL3 CHL1 HOXD1 PTCHD4 HLA-DMA NPBWR1 RNASE6 PIEZO2 TNFAIP8 TRABD2A LRG1 TPD52L1 DENND11 EFNA1 EFNB2 PCED1B CSF1R CARD8 SPATC1L LGALS9 KCTD15 ADORA1 ACAN CLIC5 HES4 NPR1 TMDD1 KIF26A TMEM156 FCGBP L1CAM C3 FABP5 TFRC RHOBTB1 CPXM1 ACSL1 CCDC68 ABCA10 NPTX2 TLR2 ITGB2 PTPRO CHST15 F11R SLC24A4 SIRPB2 ARID5B DLL4 FRMD4B KCNJ16 NOSTRIN RSPO1 CMTM8 C1R WDR86 WNT4 MAOA MAML3 ANG CFD ESM1 NEB SNCG C4B GAS7 PBK ABI3 BLM NOVA2 MMP24 PDGFRL LRRC4 LITAF IL36RN IL1RAPL1 CIDEC CDKL2 RPS6KA1 RAMP2 TMEM92 HAS1 TMEM88 NSG1 NR5A2 ALPK2 PTP4A3 DLX3 GINS4 S1PR4 ADAMTS7 GRTP1 SERPINB2 ARHGAP27 CYBRD1 SP6 RASAL3 C4A CACNA2D3 NOTCH3 PLCL1 IGFBP2 TLCD2 RAP1GAP ABCA6 TMEM65 MS4A6A GPR65 RGS2 SHANK1 HCLS1 COL1A1 ADCY1 SLC10A6 DHRS9 SORL1 OMA1 ZNF835 H2BC5 LOC400499 IL36R MITF SPARC TMEM182 SPON1 ZDHHC15 KCNG1 KIF21B PDGFB TMC1 LMO2 EPHB1 OLAH PCDH1 KLRC2 LRRN1 CIT CABP1 CLDN23 TM7SF2 ADAMTS9 MAGI2 FHOD1 FGF7 KRTAP1-1 ROR2 SGO1 SLA OLFM1 CCDC110 CFAP96 STC1 GRIN3B SCN2A FBXL7 NES SERPINB9 FAM81A IDH2 SLC49A3 FMO2 TIE1 GJB2 CLIC2 ADA SESN3 MCF2L CASZ1 KL GSDMC TNFAIP6 HSD17B2 PRELP WSCD1 CLVS2 CORIN LRRC8E SERPING1 FAM241B LBH SRPX NLRC3 ELN MMRN1 CD302 EXOC3L1 ADA2 INKA1 PLCG2 TM4SF18 MNMIP1 WNT5A EYA1 C1S ALDOC IFITM1 RFLNB OMD ERMN LCP2 GPSM3 VEPH1 EPHX4 SLC45A3 VSIR EPHA1 CCDC198 APOBEC3B PDGFRA CNN1 CASP12 FMO3 SPOCD1 FYCO1 ZP1 COL25A1 TMEM221 RHOJ NOG CA2 BATF2 SLC45A4 HOXA6 COL5A1 ARC SHANK3 PARM1 RDH10 COL5A2 OSBP2 PTPRB FLT4 ZFP57 ARSI DIRAS1 HLA-F MT-ND3 CDC25A AOX1 RSPO3 CST6 CRABP2 NLRP12 C3orf70 MYCL SCARF2 CAMK2A CACNG8 PDZD2 DHH SLCO2B1 CFAP46 POU3F3 FGFR2 VAV3 CCDC102B MYO5B MMP3 KCNK5 SYNGR3 PLXDC1 PREX2 KLRD1 FLT1 COL8A1 NLGN4Y COL13A1 CTSS CHSY3 ETNK2 BRCA2 LYNX1 EDNRA ABCC6 CD1D BTNL9 COL3A1 RRM2 MMP16 OVCH1 BUB1B REXO1 SLC47A1 DRC1 GNA14 SH3TC2 CRYM TMEM132A RGS3 PPP1R14A MMP14 NCALD MYOM2 CCDC200 KRT15 ALDH1A1 HTRA3 ZNF90 H2AC13 DCN DLK2 SYNJ2 NATD1 EFR3B TFR2 ESCO2 EVI2A CYFIP2 MRO ADGRB3 COLEC10 SHCBP1 SP140 CMBL TNFAIP2 ITGB3 MFNG VAT1L PLK4 CCL7 FABP4 MCM10 NOS3 CCL5 LRP1B PITPNC1 COL1A2 SLC17A7 PCSK1 CGNL1 SCG5 ERG PABPC4L CIART FES NR2F1 F2RL3 TROAP MEF2C RORB LY75 GIMAP1 UBE2E1 RUNDC3B AFAP1L1 PLEKHA6 KYNU E2F8 GPRC5B SYNC PPFIA4 CXCR4 ZNF462 GPR4 SESN1 CTNNBIP1 EGFL7 OR7C1 DIAPH3 TOX CPA4 H2AC6 DUSP10 CFAP58 OR10A6 KIAA0040 SELENOP PKP2 ENTPD1 ARL4C ANGPTL1 APOD APLNR KIFC1 PEAR1 CSRNP3 PLEKHG1 STARD8 DOCK6 FGF12 CYBA SLC7A14 PLAAT3 EREG CCRL2 CNTN3 CAMK2N2 EMCN PLPPR5 CPNE2 SCUBE2 MGAT4A ABCA9 GUCY1A2 PXDN MYCN ELMOD1 TNFRSF4 MCAM SLC22A4 KLHDC8A GABRD CHST1 HEYL SORBS1 SLC44A5 AKR1C2 FSCN1 IMPA2 SLC16A12 C11orf65 GPR137C ATP8A2 CSF1 ADCYAP1R1 CRISPLD2 BAALC MDFI SEMA3F SPOCK2 SLC25A27 AXIN2 DTL KCNN3 TNFRSF11B HID1 CYP1B1 TMEM116 C20orf204 WDR62 OSCAR FABP3 NOS2 PEX11A MYL4 CLCA2 PCLAF ABCG1 PLIN1 ACE TMEM235 CD248 B4GALNT4 TOP2A TMC6 ZCWPW1 GIMAP7 RBM24 GMFG GRHL3 DPEP1 KCNF1 SLC7A7 CCL13 TREM1 LRRC15 GBGT1 NNMT DENND2D SHISA2 BEND5 SAMHD1 GPR160 SHE KIF14 PLEKHG2 BMX DPT MYBL2 PREX1 SSTR2 MEIG1 ADAMTS5 VCAM1 DNER AIF1L P2RY6 MAN1C1 ERP27 RASIP1 FAM174B FGL1 SORCS2 ADAM19 CLSTN2 LUM ECSCR BRIP1 ADCY8 CCDC88C ANLN RASL10A NCAM2 APOL4 ZMAT1 CETP MYO5C GLB1L2 FNDC1 HSPA1B CLDN1 S100A3 C10orf90 SEMA6C RPH3AL RAPGEF4 ADGRG1 TSPAN11 EPHA3 TSPAN13 CREG1 SRGAP3 PYGL S100A4 NREP PTGER3 PM20D2 HOPX PPM1H CD200 KNL1 ASPA FAXDC2 NPW SCARF1 PCDHA3 IGDCC4 NRIP3 LYPD6B TGFB1I1 CFH ETS2 RNASE10 GAP43 TNFRSF25 IL31RA SACK1D PTGDR ARHGEF3 AMN LRRC70 DIRAS2 PPP1R3C SEPTIN3 GLYCTK IL18BP TNFRSF11A SOCS2 SHC2 TMC8 VIT CREG2 GRIK3 GNGT2 SDC2 DMD IL33R TCF19 GJA4 TLL1 ITGA9 DRAXIN LMO3 TTK FST PODNL1 FBLN1 ADM KIF18B SOX17 ARHGDIB HYPK KCNG2 ISG20 RFLNA NEK2 PIK3C2B HMMR TXNRD1 PKD1L1 DACT3 HSPA4L IL20RB COL12A1 AHRR ACKR1 AWAT2 GPRIN3 PALD1 EPHA5 PRG4 ERFE CENPK GDF5 KIF4A AURKB LRRN4CL KIF6 LRRC36 RASGRP2 CENPA PALMD FRMPD2 DPP4 RNF175 TCF7L1 INSR SELE TAC1 TPBGL CEP55 SLC44A3 SKA3 ANGPT1 INHBB DIO2 C16orf89 OLFM2 APOC1 KIF20A EDNRB LCTL MMP10 SVEP1 NDRG1 PDE3A CCSER1 NR4A2 ANKRD1 NCAPH FGF14 RANBP3L FRMD3 PGF GRM4 NOTCH1 C2CD4A KCNQ1 PDE1A CHI3L1 CLDN16 CCL8 NMUR1 SPATA18 FZD1 TCF15 NEFL NHERF2 RETREG1 FAM78A TCF7 PIANP PCDH12 S1PR5 LLGL2 VASH1 ST3GAL2 VWF SFRP1 ADAMTSL2 TBX2 MID1 SLC40A1 TMEM244 PTCHD1 ST6GAL2 C11orf96 CES4A FCN3 IFI44L TCAF2 GALNT6 FOSB PCSK6 CYTH4 DLL1 ANO2 TBXA2R APOLD1 P2RY1 AGMO FIBIN LMTK1 RP1 AGBL2 ZNF396 BCL6B CYYR1 LAMC2 LSR SNX32 EPS8L1 CHI3L2 CNTF SCN1A JPH2 JADE1 ARHGAP4 GLIPR1L2 CEBPD SIPA1 PFKFB4 SLC5A3 KRTAP2-3 IL3RA EVI2B ZNF467 NLRP10 DAB2IP CMIP OXTR C5 TRIL INHBE PRDM1 RERG GLI1 GTSE1 BRINP1 FANCA PWWP3B PRXL2A NPR3 PLEK2 MMD NPIPB2 IL15RA AOC3 THRB IGSF3 NID2 LDB2 LEPR BCL11B MSANTD3 PRMT2IP RTL5 PRSS3 HS3ST1 HBEGF ABCG4 RARRES2 FAM110D ZNF385B MYO7B HHIPL2 CYP7B1 CDH15 RGS7BP ADAMTS12 MCTP2 TLNRD1 MYO16 IL36B MMRN2 ABCA13 RHBDL3 CPNE4 CSF2RB SRL CCDC87 COL18A1 CADM3 KDM5D TBX21 ADAMTS6 GJA5 GRAP ARRDC4 CYTL1 P2RX7 ITGA7 ADAM12 ABTB2 HS6ST3 C6 LYPD5 BCO2 HS6ST2 MGP LIMD2 CALCRL ACVRL1 CERS4 TG GPIHBP1 FBXO43 SIGLEC15 RNASE1 OLFML2B PKNOX2 HHIP CD74 SLC12A5 ART3 TECTB RASSF7 EFNA5 KLF8 KANK3 CA9 CASP10 SLC14A1 NLGN4X ARAP3 VSIG2 TAMALIN CAPN11 SLC25A13 RASGRP3 N4BP3 C1QTNF6 EGR3 SMOC1 TRPA1 PLEKHG5 KRT79 FBXL5 S100A2 CD14 MAP4K2 ENPP2 DYNLT5 MYBPH IL4I1 CDK1 CDC45 H4C16 LRRC66 TIMP1 FERMT3 CYP4B1 KCNS2 MYZAP CKAP2L PLK1 IL7R ICAM2 RIMBP3 PF4V1 CDKN3 PTGER1 PIGW TLCD4 BRINP2 PIK3CG SAMD5 WNT7B PRRT2 DOCK2 GAL3ST4 NRGN GAS2L3 CHD9NB GRAMD2A COL5A3 CXCL12 PDE2A HSPA12B IGFBP1 DIPK2B GPR183 RIPOR2 CILP ZBTB7C COL8A2 NLRC5 REPS2 BUB1 KCNK1 CPAMD8 ICAM5 LTF GIMAP6 APOBEC3F CHADL IL24 CLXN DNAJB9 CYP26B1 SHC3 UCP2 GRB14 ZFPM2 PKMYT1 RAMP3 LIPT1 ETS1 TTC9 COL4A1 ZBTB16 PHLPP1 PTGFR RGS5 RALGAPA2 GHR XPNPEP2 VSTM4 CCDC169 NOTCH4 SLC7A2 ADAMTS14 MMP15 CCDC190 LY6H PECAM1 CMPK2 PRKCQ MALL SLC38A4 ASF1B ADGRF5 FZD3 MPZL2 CFAP70 FOS NDC80 HOXC13 KCND3 RIPK3 PABPC1L RGCC PARD6A SHISA9 KCNK12 FAM167B NCAM1 VWA1 THSD7A ELFN1 TMCC3 IQGAP2 PTGIS CD34 NIPSNAP3B CLEC3B SBSN STAB1 CSF3 TGFBR3 POSTN TMEM59L CDO1 TIPE1 DNM1 CAMK1D NUF2 RGS16 MFAP4 TLR4 FAM13C APOB C2CD4B MMP7 LYL1 CRLF1 SEMA3G GUCY1B1 GCNT3 LYVE1 CDC20 PLK2 SULT1C4 CDK15 SERPINB7 FIGN MINAR1 PLIN4 ZG16B SLC27A3 CCDC146 DPYSL4 SDR42E1 TAX1BP3 HNMT CLEC1A HAO2 MMP1 YJEFN3 SH2D3C COMP RRM2B GABBR2 LAMB4 CARD10 NGFR SPC25 FAM124B ACSM5 NPNT CSGALNACT1 SLC30A3 RAPGEF3 SKA1 SERPINA3 ANGPTL5 KCNE3 LRRK2 PDE1B RASSF2 PRR29 EYA2 PTPN7 DYSF GLDN TMEM273 SPHK1 ROBO4 PIMREG GPR88 FBXO2 PLCB2 ANO1 MYCT1 ERAP2 KLHL5 XG SMOC2 PCDH17 PHKG1 H4C8 EDARADD ABCC11 CD93 CEMIP EDN1 ISM2 IL1B FAIM2 SLC24A3 ADCY4 ADAMTS4 RAB3C SLC22A31 ASRGL1 ALOX15B NEDD9 PKN3 BICDL2 GIMAP8 LPXN SYNDIG1 TMEM45B AQP1 ZNF469 IL32 IGFBP5 TGFBI PROB1 THBD MEGF9 DRP2 ABTB3 HSD11B1 CCNJL SLITRK4 PLPPR4 NME9 CDKN2B ADH1B LIPH DCHS1 PAQR4 FGD5 H4C14 SLC2A12 TMEM26 NTRK2 INA KCNN2 RGMB WIF1 MGAT5B PLA2G4A TPPP3 BNIP3 TMT1A CLEC2B OTULINL TMEM132B GIPC3 RAB7B TPD52 H1-2 ALS2CL DAPK2 TACC3 CLMB PDPN HECW2 IQCJ-SCHIP1 EGR1 KCNK15 GPD2 DDO SAA1 ASGR1 IGF2 LILRB1 GPX3 TRABD2B
